Source: Rummagene, which extracts columns of genes from supplementary tables. Genes are given as human symbols even where the study used another organism, and not in the table's order.

Genes (7): PIAS2, PIAS3, PIAS4, SENP1, SENP2, SENP3, UBE2I
Column: 12967_2025_Article_6271.nxml-Table_1-Enzyme

Paper: PMC11887156
